Paper: PMC10784391
Source: Rummagene, which extracts columns of genes from supplementary tables. Genes are given as human symbols even where the study used another organism, and not in the table's order.

Column: 18_2023_5071_MOESM3_ESM.csv--Feature_gene_name
Caption: cultures, but CC-HGF cells were highly resistant to CTX with an indeterminable IC50 (Fig. **S3**)  Supplementary file3 (CSV 249 KB)
Genes (735): KLHL4, VPS54, MEIS2, UGT1A6, CSF2RB, PDZD4, SERTAD4, STK32A, HUNK, TMPRSS2, SALL2, SIPA1L2, RASL11A, ZG16B, MAP2K6, INSIG1, RAD51AP2, PLA2G2F, NRXN1, MARCKS, CYB5B, IL19, HPSE2, PGLYRP3, KCNF1, BNIP5, ANK1, NFATC4, SLC10A6, ZBTB7C, CSPG5, RLBP1, TENM4, ASB2, LAMC1, ADAM19, ECHDC2, C2orf72, MKX, NFATC2, WSCD1, PCDHGA3, HS3ST5, CYGB, C1orf21, DSG4, SPIRE1, PINLYP, OR2W3, ADD2, COL8A2, MAMDC2, ELF3, KRTAP3-1, PCED1B, SPRR2D, SULT1C2, DDX60L, RNF125, NTN3, LAMA1, TREM1, RORA, GCNT3, STRA6, AP1S2, MN1, NID1, EPAS1, MAP3K1, SNCAIP, LMO2, MTUS2, POU4F1, ANO4, SPARC, PRR9, NRP1, CYP2C9, SIX2, RASGEF1B, HGF, PCDHGA1, ACTBL2, CACNG6, APCDD1, KRT17, FAT4, PALM3, ADAMTS15, PLAAT2, DLL1, COL6A2, AMIGO2, PCDHGA4, GCNT4, BAHD1, CIB2, MASP1, MMP7, TMEM176A, CBS, ODAD3, PRAME, ROR2, SLC2A3, MB21D2, WNT11, CEACAM1, SAMD9, H2BC21, KIT, LPAR1, TLR4, PCDHGA9, ZPLD1, STAC, TTLL6, SULT1E1, SLC22A11, CARD16, GALR3, TBXAS1, PCOLCE, CD8B2, LAMA2, FAM50B, MGAM, PDZD2, P2RX7, EGLN3, PROX1, ZNF117, PDE9A, GRAMD1B, FGFBP1, IFIT2, TNFSF9, EPB41L3, NKX6-1, SLC16A9, CXCR1, MXRA5, TIMP3, ATP9A, ELFN2, PRSS36, SYNE1, HES7, DTHD1, ETNPPL, PLAAT5, GCK, CXCL6, ZNF467, SIRPG, PTCH1, ZAP70, SPINK2, PRKCG, KRT32, ARL10, NTSR1, SLC7A10, TLN2, GJC1, CCL28, REG1B, CTSE, NRXN3, CDHR5, RFPL2, GBP2, S100P, KRTAP2-3, FGF18, ODAM, ARTN, B4GALT6, PRB2, ALOX5AP, MTSS1, DUSP4, IFI6, SERPINA4, FGFR1, FSTL4, VCAN, PKP1, PCDHGB3, PCDHB5, RHEX, SOCS2, QPRT, F2R, MOXD1, VWA2, IQGAP2, SLC14A1, MUC5B, UTP20, FGB, NPY1R, HABP2, REP15, KRT74, CSF2, TSPAN8, MPO, GSTM2, DUOXA1, ABCA4, CPNE4, ZFP36L1, TGM2, FLT1, DHRS9, CABP5, SIX3, ANKRD34A, KLK7, PDGFA, TGFB2, PARP8, ACTL8, SPINK1, FER1L6, IL6R, PRR16, VSNL1, MTMR11, FAM90A1, CRYM, HOXD11, CLCNKB, TBXA2R, MMEL1, COL10A1, ARSL, NPIPA8, MSX2, HCLS1, CTTNBP2, PIGR, GSTM4, SMIM3, PDE4A, IFIT3, ISG15, CD70, IFI44, BCO1, DCT, GPR143, SPATA18, APOBEC3G, PTPN22, ITIH6, CD300LB, RIPPLY3, ZBTB10, VAX2, DOCK8, C12orf42, CX3CL1, ZNF737, GAL3ST1, SERPINB4, LY96, SH3TC2, KITLG, RNASE6, CDX2, KRT6B, SLC16A8, HOXD10, DNAH3, ELAVL4, PTGER4, RCN3, KCNH2, KLF8, SOHLH1, SLITRK6, KRT23, ONECUT3, TMEM270, TESC, STAC2, FAIM2, C1QTNF8, GCKR, SCN4A, IKBKB, DMBT1, KLF4, LYZ, RDX, HR, BCAS1, ATP8A2, CLEC12A, PHGR1, GPRC5D, PLAAT3, EFNB2, GRM7, ARL14, CASP1, ANGPT2, LY6G6C, TCN2, KCNV1, CFTR, LARGE1, PLAU, KIF12, C2CD4B, APOBR, FRMD6, ATP6V1B1, MYO7A, DRC11, FGF19, COPZ2, PRDM1, MMD, HOXA13, S100A5, ABCA1, ZNF114, MMP19, PRB1, TUBB4A, PODNL1, LGR5, MLLT3, CHST13, ETS2, SAA1, SFRP5, COXFA4L3, CNTFR, TTC29, FILIP1L, TCEA3, KLK10, GRIK2, ELMO1, SERPIND1, MX1, PCDHGB2, ALOX15, PDX1, AOAH, LILRA3, PCSK9, NKAIN4, SLC1A2, ITGA2B, GPA33, SPMIP5, CRIM1, PCDHGA8, BIRC7, KRT38, HEPHL1, SIX1, LMOD1, VGLL3, LRRN4, IL10, PCDHGB1, NCCRP1, ITPRIP, NTN4, PRKD1, XYLT1, CCL20, SLC6A14, RASL12, LPAR6, GHRL, TMEM100, PSCA, IGFBP3, FCGRT, VIPR2, ESR1, NCALD, MMP28, GNGT2, MUC7, ZYG11A, SLC10A4, SPRR3, SARDH, KBTBD12, SATB2, SERPINB2, PDE4B, TM4SF5, ADGRV1, IL7R, AFAP1L1, LRATD1, CABCOCO1, MYO7B, ZNF608, GRHL3, FCRL3, CDK6, BHLHE41, DIRAS1, ZNF462, DSC2, C4B, VGLL1, CALHM6, SORBS2, KRT37, MYH6, PLCXD3, TRIM7, MMP1, ASPHD1, COL4A3, SSTR1, CD300C, ZNF692, GASK1B, NFIB, NCF4, NPFFR1, LPXN, PTCHD4, RGS5, PSMD6, CHST6, SAMD4A, CXXC4, NXPE1, CCL2, LCNL1, GAS6, AKR1B10, OAS2, POU5F1, ERBB4, GDA, FER1L5, DDC, TH, ADAMTS4, SLC16A6, CALB1, MPZ, SLC6A12, ITPRID2, SERPINB8, COL4A4, ZNF320, RASGRF1, CRABP1, IPO7, TRIM58, BATF3, SLC16A7, OTULINL, GPR176, TMEM59L, FOXC1, DPYSL5, ST3GAL1, TRPM8, CADPS, DUSP10, TG, CLIP4, CFAP74, OVOL2, H2BC26, CMPK2, ABCB1, IRX2, PAX6, CXCL3, IL23A, PLA2G4E, SULT4A1, CA9, KCNJ2, ARAP2, CSMD3, PLEKHG2, TFF2, DIRAS2, VCX3B, KIAA1549L, EHF, SELPLG, CHST4, ZNF697, ART5, GYG2, HES1, KALRN, NOX1, MUC2, HNF1B, ANKRD18A, KRT6A, RAB42, HS3ST1, CREG2, PRSS1, PPP1R1C, AIF1, MECOM, CLIC2, SFTA2, CDH17, ADAM23, RELN, SYTL5, CAMK4, MB, GAST, PLOD2, KRT35, PLAT, MPP1, CORO6, RASSF9, C6orf15, GATA6, ANGPT1, AUTS2, MUC4, CYP27B1, GOLGA6L10, TRABD2B, IGSF1, ZNF85, SH2D7, ENKD1, MX2, PTPRB, EXOC3L1, MS4A8, HTR7, CLRN3, PIK3R6, NPC1L1, PGBD5, KRT36, WFDC10B, CEACAM6, CCK, CYP2C18, NTRK2, SEMA3F, DOK7, NEBL, CXCL2, PLCXD2, ENC1, ODAD2, SEZ6L2, SHROOM2, BMP2, BEND7, GPR158, SPATA13, PLEKHB1, SLCO4C1, HPGD, SLC52A1, FOXQ1, ZNF28, PDK1, SAA2, PCDHGA5, TMEM151A, KIRREL3, IGFL2, LYPD2, COL7A1, AMBP, LPO, BEX5, FBXW10B, PDGFC, ARHGAP31, PTGDS, RHOBTB1, COL12A1, C1QL4, TFF1, RAB3B, PTHLH, OGFRL1, HERC6, KIF1A, KLF7, TMT1A, CYP3A43, ANXA10, PPP1R14C, CXADR, ATRNL1, AFF2, ZNF600, JAKMIP2, GPR37, HSD3B1, KISS1, PRSS23, G0S2, GOLGA8K, KCNMB4, CDKN2B, CCDC87, CHI3L1, PKDCC, SLIT3, SCD, DDX60, FN1, SLC1A3, PAMR1, CLMP, ARHGAP18, PCDHGA2, IL20RA, H2AC15, RAMP1, SGK1, TAS2R38, CYP24A1, SAMD9L, CFAP58, DUSP5, ALDH1A1, PCDHGA12, PLEKHS1, KRTAP2-2, CLDN2, LFNG, MPIG6B, SERPINB3, GABRA3, DKK1, MEDAG, CLDN1, IL23R, PCK1, HOXC12, SCARA3, NLRP6, PCDHGA6, COL17A1, SERPINE2, PRRX2, OSMR, ALDH1A3, CLIC5, SGPL1, PHLDA1, SPACA6, KCNMB3, ARHGEF25, KREMEN2, TGFB1, OLFM1, ADAMTS2, C4BPB, NCKAP1L, IFIT1, ZNF672, FGD5, WNT7B, NKX2-1, DCHS2, CACNA2D4, ARID3A, AOC1, ALDOC, MBOAT2, NR5A2, QPCT, RSAD2, OLFML2A, CORO2B, KRT14, JHY, LKAAEAR1, THRB, TNNI2, CCDC184, ELF5, LCN15, AQP12B, COL2A1, SCIN, GPR156, NEDD9, GGT6, RNF152, NPBWR1, FGFR2, PRSS53, PRICKLE2, INHBA, PHLDB2, TUBB2B, TRIM67, NWD2, PGM5, DLGAP3, TMTC1, ABCG2, RYR2, KRTAP4-12, LCN10, CD55, TBX18, PI3, SELENBP1, APIP, GHR, PDE4D, HCN4, APOL1, TINCR
